Source: Rummagene, which extracts columns of genes from supplementary tables. Genes are given as human symbols even where the study used another organism, and not in the table's order.

Genes (7): ACE ATP1B1 CHST3 ECE1 PTGIS RGS5 SELE
Column: 41598_2020_Article_58680.nxml--Gene
Caption: polymerase chain reaction was employed for determination of the expression level of dysregulated mRNAs. **3**  PCR primers of RT-qPCRECEReverseRGS5SELEATP1B1PTGISHSDACEβ-Actin

Genes (363): ABCC1 ABCC8 ACE ACE2 ACSM3 ACVRL1 ADCY5 ADD1 ADD2 ADORA1 ADORA2A ADRA1A ADRA2A ADRA2B ADRB1 ADRB2 ADRB3 AGER AGT AGTR1 AGTR2 AHCY AHR ALAD ALB ALDH2 ALOX15 ALOX5AP ANGPT1 ANXA1 ANXA5 AOC1 AOC3 APLN APOA1 APOE AQP1 AR ARG2 ARHGAP45 ATOX1 ATP1A1 ATP1A2 ATP1B1 ATP2B1 ATP2B3 ATP7A AVP AVPR1A B2M BCHE BCL2 BDKRB1 BDKRB2 BIRC5 BMAL2 BMPR1A BMPR1B BMPR2 BRD4 CA9 CACNA1C CACNA2D1 CAV1 CBLN2 CBS CCL1 CCL2 CCL5 CCN2 CCR5 CD209 CD28 CD36 CD40LG CD46 CD86 CDKN2A CELA2A CETP CHGA CHI3L1 CLCNKA CLCNKB CLU CMA1 COL1A1 COL3A1 COMT CORIN CP CPS1 CRHR2 CRP CST3 CTF1 CX3CL1 CXCL2 CXCL8 CYBA CYBB CYP11B2 CYP17A1 CYP1A1 CYP2C8 CYP2C9 CYP2J2 CYP3A5 CYP4A11 DBH DDAH1 DDAH2 DIO2 DRD1 DRD2 EBAG9 ECE1 EDN1 EDN2 EDN3 EDNRA EDNRB EGFR EGR1 EIF2AK4 ELN ENG ENO2 ENTPD1 EPAS1 EPHX1 EPHX2 EPO ERAP1 ERP44 ESR1 ESR2 F11 F11R F12 F2 F2R F5 F7 FABP1 FABP3 FBLN5 FGF14 FGF2 FGFR2 FLT1 FMO3 FN1 FOS FOXF1 FUT4 FXYD2 GAL GBA1 GCG GCH1 GCK GCLC GJA4 GJA5 GJC1 GLP1R GNAS GNB3 GNRH1 GP1BA GPX1 GRK2 GRK4 GSR GSTA5 GSTM1 GSTP1 GSTT1 GSTT2 GUCY1A1 HADHA HAVCR1 HDAC1 HDAC2 HDAC3 HDAC4 HDAC5 HFE HGF HIF1A HLA-DPB1 HLA-DQA1 HMOX1 HP HRH3 HSD11B1 HSD11B2 HSPA8 HTR2B HTRA1 ICAM1 IER3 IFNGR1 IGF1 IL10 IL13 IL13RA1 IL13RA2 IL1B IL1RN IL23R IL6R IL6ST INHBA INPPL1 INVS ITM2B KCNA5 KCNJ1 KCNMB1 KDR KISS1 KLK1 KLKB1 LCN2 LEP LEPR LHB LOX LPL LRRC7 LTA LTF MC2R MCM8 MDH1 MIF MMP1 MMP2 MMP9 MOV10 MSRA MT-ND1 MTHFR MTOR MTR MTTP MYCBP2 MYH9 MYO1D NCF1 NEDD4L NHERF2 NOS2 NOS3 NPPA NPPB NPPC NPR1 NPR2 NPR3 NPTN NPY NR3C1 NR3C2 OLR1 ORAI1 OXSR1 OXT PAPPA PAX5 PDE3A PDGFB PECAM1 PLAT PLAUR PLCE1 PLG PNMT PPARG PPBP PRKCD PRLHR PROC PTEN PTGDS PTGIS PTH PTK2 PTK2B RAMP2 RASGRP3 RELA REN RETN RGS2 RGS5 RNLS RPS6KB1 S100B SCNN1A SCNN1B SCNN1G SELE SELP SERPINE1 SGK1 SLC12A2 SLC12A3 SLC1A1 SLC39A8 SLC6A18 SLC6A2 SLC6A4 SLC8A1 SMAD1 SOD1 SOD2 STIM1 STK11 STK39 STOX1 TACR1 TEK TF TGFA TGFB1 TGFB3 TGFBRAP1 TH THBD THPO TIMP1 TLR4 TNC TNF TNFRSF11B TP53 TP53BP1 TPH1 TPM1 TRH TRHR TRPC3 TRPC5 TRPC6 UCN UCN2 UCP1 UCP2 UMOD UTS2 VAV3 VCAM1 VDR VEGFA VHL VWF WNK1 WNK4 WWTR1 XDH
Column: 41598_2020_58680_MOESM1_ESM.xlsx-Sheet1-GAD
Caption: Dataset 1

Genes (95): ACE ACE2 ADD1 ADD2 ADIPOQ ADM ADRA1D ADRA2B ADRB1 ADRB2 ADRB3 AGT AGTR1 AGTR2 ALB APOA1 APOB ATG9B ATP1B1 BDKRB2 COL4A5 CRP CST3 CYBA CYP11B1 CYP11B2 CYP3A5 DARS2 DBH ECE1 EDN1 EDN2 EDNRA EDNRB ERAP1 F12 GBA1 GCGR GNB3 GRK4 HP HSD11B2 INS INSR KLK4 KLKB1 KNG1 LEP LPA LPL LPXN MEN1 MME NEDD4L NOS2 NOS3 NPPA NPPB NPR1 NPR2 NPR3 NPY NR3C1 NR3C2 NTS PF4 PKD1 PKD2 PLA2G7 PLAT PNMT POMC PPBP PTGIS REN RENBP RETN RGS5 SELE SELENBP1 SELP SERPINE1 SLC12A1 SLC12A3 SLC6A2 SLC8A1 SLC9A1 THBD TRPC3 TRPC5 UTS2 VWF WNK1 WNK4 XPNPEP3
Column: 41598_2020_58680_MOESM1_ESM.xlsx-Sheet1-Malacards
Caption: Dataset 1

Genes (123): ACE ACE2 ACSM3 ADD1 ADIPOQ ADM ADRA1A ADRA2B ADRB1 ADRB2 ADRB3 AGT AGTR1 AGTR2 ALDH2 ALOX12 ANGPT1 ANGPT2 APEX1 APLN APLNR APOB ATP1A2 ATP1B1 AVPR1A BGN CALCRL CAT CHGA CLCNKB CRP CST3 CTH CYBA CYP11B2 CYP19A1 CYP2J2 CYP3A5 CYP4A11 CYP4F2 DBH DRD1 ECE1 EMILIN1 ERAP1 FMO3 GDF15 GH1 GNB3 GRK4 GSTM1 GSTM3 GSTT1 GUCA2B HAVCR1 HGF HMOX1 HSD11B2 HSD3B1 HSD3B2 HSPA1A HSPA1B HSPA1L IGF1 IGF1R IL10 IL12B IL15 IL1A IL1B IL1RN IL6 INPPL1 INSR KL KLK1 KNG1 KYNU LCN2 LPA LPL LTA MEX3C MMP9 MTR NEDD4L NOS2 NOS3 NPPA NPPB NPR1 NPR2 P2RY2 PDE5A PNMT PPARG PSMA6 PSMB9 PTGIS PTPN1 REN RGS5 RNLS SCNN1B SCNN1G SELE SLC12A3 SLC22A2 SLC6A4 SLC6A9 SLC7A1 SLC8A1 SLCO1B1 SOD3 STEAP4 STK39 TGFB1 TGFB3 TH TPH1 VEGFA WNK4 XYLT1
Column: 41598_2020_58680_MOESM1_ESM.xlsx-Sheet1-GWAS
Caption: Dataset 1

Genes (123): ACE ACE2 ACSM3 ADD1 ADIPOQ ADM ADRA1A ADRA2B ADRB1 ADRB2 ADRB3 AGT AGTR1 ALDH2 ALOX12 ANGPT1 ANGPT2 APEX1 APLN APLNR APOB ATP1A2 ATP1B1 AVPR1A BGN CALCRL CAT CHGA CLCNKB CLU CRP CST3 CTH CYBA CYP11A1 CYP11B2 CYP19A1 CYP2J2 CYP3A5 CYP4F2 DBH DRD1 EMILIN1 ERAP1 FMO3 GDF15 GH1 GNB3 GRK4 GSTM1 GSTM3 GSTT1 GUCA2B HAVCR1 HGF HMOX1 HSD11B2 HSD3B1 HSD3B2 HSPA1A HSPA1B HSPA1L IGF1 IGF1R IL10 IL12B IL15 IL1A IL1B IL1RN IL6 INPPL1 INSR KL KLK1 KNG1 KYNU LCN2 LPA LPL LTA MEX3C MMP9 MTHFR MTR NEDD4L NOS2 NOS3 NPPA NPPB NPR1 NPR2 P2RY2 PDE5A PNMT PPARG PSMA6 PSMB9 PTGIS PTPN1 REN RGS5 RNLS SCNN1B SCNN1G SLC12A3 SLC22A2 SLC6A4 SLC6A9 SLC7A1 SLC8A1 SLCO1B1 SOD3 STEAP4 STK39 TGFB1 TGFB3 TH TPH1 TRMT1 VEGFA WNK4 XYLT1
Column: 41598_2020_58680_MOESM1_ESM.xlsx-Sheet1-OMIM
Caption: Dataset 1

Genes (24): ACE ACE2 ADRA2B ADRB1 ADRB2 ADRB3 ATP1B1 CRP CST3 CYP11B2 CYP3A5 DBH ERAP1 GRK4 HSD11B2 LPL NOS3 NPPA NPR2 PNMT PTGIS SLC12A3 SLC8A1 WNK4
Column: 41598_2020_58680_MOESM1_ESM.xlsx-Sheet1-Hypertension-related_mRNAs
Caption: Dataset 1

Paper: PMC7010708
